Paper: PMC11152138
Source: Rummagene, which extracts columns of genes from supplementary tables. Genes are given as human symbols even where the study used another organism, and not in the table's order.

Column: sciadv.adk2693_sm.pdf-6-IFN-γ
Genes (6): IL10, IL13, IL2, IL22, IL4, IL5
